Paper: PMC5438253
Gene lists read by software from the paper's tables and supplementary files (Rummagene). Names were converted to human gene symbols, whatever the organism studied; row order is not kept.

Column: elife-23242-supp1.xlsx-Heatmap-Heatmap
Caption: or TCF7L1ΔN transforms the global gene expression profile to a similar extent (Figure 9A, **Supplementary file 1**)  Differentially-expressed gene lists and associated pathway analyses of human SCC (SCC13) cells overexpressing TCF7L1 or TCF7L1 deletion mutants.Tab one shows the list of genes that are differentially expressed between SCC13 cells overexpressing TCF7L1 or TCF7L1 mutants and cells expressing control vector. For genes in the datasets, HUGO symbol, Cufflinks XLOC identifier and locus are indicated. In the differentially expressed gene list, fold changes were computed after anti-log2-transformation, and t statistics (p values and FDR-adjusted q values) were computed for the corresponding coefficient and the significance was determined by q < 0.05. Tab two shows the genes represented in the heat map. The heat map with unsupervised clustering was constructed with 500 genes that have the largest coefficient of variation based on batch-corrected FPKM counts (fragments per kilobase of transcript per million mapped reads), and scaled over geometric mean. The red and green indicate expression values above or below the mean expression, respectively. Tab three and four respectively show a list of GO term biological process and Kyoto Encyclopedia of Genes and Genomes (KEGG) pathways that were derived from significantly induced or repressed gene lists with a twofold difference by the overexpression of TCF7L1 and TCF7L1ΔN but not TCF7L1*. Top 100 altered pathways were listed by p-value ranking.DOI: http://dx.doi.org/10.7554/eLife.23242.022
Genes (337): PLA2G4C MX1 WNT4 SUSD3 IL24 TRIM17 IL11 PPP1R1B FGFR1 GSDMA RAET1L LGALS7B TIMP3 HES2 MELTF CXCL10 ADGRB2 HAPLN3 AJAP1 MATN2 H2AC25 FAAH2 DUSP1 CPA4 IFIT3 HSPA12A RAMP1 AQP3 CLHC1 IFIT2 GPT2 SAMD14 ZC4H2 CKB PHLDA2 TLE6 IGFL1 TP73 S100A9 HSPA1A ROM1 TSC22D3 DPP4 CLDN4 HBEGF PDE2A PLAC8 NIPAL4 ARVCF NR4A1 DGCR6 LCN2 HERC5 ALOXE3 GINS4 NRARP KRT19 MEGF6 NEFL C1orf116 DUSP4 HR HEPHL1 DEPP1 TLE2 SORCS2 GADD45A ST6GALNAC4 OVOL1 RAB15 CTSS CSF3 KRT7 CCDC69 BTG2 AREG EFEMP2 CENPT ULBP1 FAM171A1 CPE ITGB2 DNM1 DLC1 STC2 QSOX1 COL6A2 ABHD6 ABCC3 COL1A1 FGFBP1 TLR2 SDCBP2 FKBP1C NPTXR SLC25A27 SLC44A4 ZSCAN31 ISG20 SERPINE1 PTAFR MT1F PPIF BMP7 SECTM1 NCF2 TJP3 DLX3 ADM2 SEC14L6 TUBB2B SERPINB13 METRNL ZNF467 ANXA9 LGALS9C H2BC12 GPSM1 IER5L TXNIP CCDC88B NGFR PPL NID2 IFI6 RAPGEF3 SLC24A1 SESN2 EEF1A2 VNN1 ISG15 LRP1 ZNF789 KLK10 NACAD ENTPD2 ATP2A3 PSCA TP53INP2 SEMA7A CTSH BEX5 CCL5 TSPAN10 RTP4 MYO7B LIMD2 ECM1 COL18A1 SMARCD3 CDKL1 IL1A COL6A1 SOCS1 GBP1 SKA1 PTGS2 KRT16 CXCL2 SNCG MMP9 SERPINA1 HID1 DGAT2 ARC MYL9 TOX2 LIF VSIR DUSP8 LAT2 C1QL1 RRAD SOD2 FAM107B ASPM LTB RSAD2 ARG2 NCCRP1 IGFBP6 PDGFB C3orf18 DDIT3 FOLR3 FLNC SCG5 WFDC2 IL1RN CXXC5 SAMD11 HERC6 HSPA1B CST6 KRT6B OAS3 HMOX1 IFFO1 RAP1GAP MMP19 BIRC3 MTUS1 MTHFR LETM2 CMPK2 FOS CCR3 KCNAB2 OAS1 ASS1 CSF1R PSTPIP1 ETV7 DNAJB5 CLIP2 AIF1L C3 NAMPT FBXO32 TGM2 ADGRB1 ARRB1 RASD2 EBI3 HPCAL1 NNMT HSPA2 CCL20 C19orf81 NDRG1 VCAN PGF KRTAP2-3 SULT2B1 NKX3-1 MEST MYLIP CGN TAGLN ORAI2 RSPO4 PHLDA1 CBS CNFN TNFRSF18 RHOB TNFSF10 TMEM125 DHRS2 SLC6A6 KIF26A MARCKSL1 LGALS9B PODXL MAP1B TSC22D1 PDZK1IP1 GATA2 ALDH3B1 IL6 NRCAM ABCA1 CDKN1C CHAC1 SPMIP5 IFIT1 PSAT1 PAX6 ATP1A3 RAB26 SLAMF7 SLC2A3 TGM1 WNT9A GAL KLK5 OXTR ABCG1 PRR3 GREP1 ZNF704 CAPN5 ALDH3B2 CSF1 SLPI NDRG2 TIMP1 PLAAT4 KRT80 DLL1 KLK6 ARRDC3 PLCD4 CREB5 SLX4IP RET TRIB3 ADAMTS1 S100A8 CPT1A OAS2 MYH14 CD74 CXCL11 IFI44L PLCD1 THEMIS2 PDE4A DUOXA1 TAFA3 ARRDC2 TNFAIP2 MSC SYTL4 P2RY6 CUEDC1 VASN EDN1 LRRC8E OLR1 STAT1 CALML5 PLEKHA6 CRABP2 HEG1 CLDN1 ASNS RPS6KL1 KCNJ12 ANXA6 APLP1 FBLN2 SLCO4A1 MEIS3 KRT15 UPP1 FIBCD1
